Paper: PMC8100098
Gene lists read by software from the paper's tables and supplementary files (Rummagene). Names were converted to human gene symbols, whatever the organism studied; row order is not kept.

Column: 41598_2021_Article_89035.nxml--Gene
Caption: 14 targets with active value lower than 70 were retested at the concentration of 2**5**  Activity data for 14 kinase targets tested at different concentration of CDDPAURKBCAMK2GCSNK1G3CSNK2A1CSNK2A2CLK1FGFR1CSF1RFYNGSK3BMETPIM1RETSYK
Genes (14): SYK, CSNK2A1, PIM1, CAMK2G, RET, CSNK1G3, CSNK2A2, GSK3B, MET, FYN, CSF1R, FGFR1, AURKB, CLK1
